Paper: PMC5886018
Source: Rummagene, which extracts columns of genes from supplementary tables. Genes are given as human symbols even where the study used another organism, and not in the table's order.

Column: v1.xml-Table_2-Unnamed_3
Genes (7): CABCOCO1, FADS3, ZNF385B, CDH13, COL4A1, SLC17A2, TAX1BP1
